Paper: PMC13571259
Gene lists read by software from the paper's tables and supplementary files (Rummagene). Names were converted to human gene symbols, whatever the organism studied; row order is not kept.

Column: v1.xml-Table_1-Gene_Name
Genes (9): TASL, ZNF544, FAM131A, APOL1, LRTM2, GABARAPL2, SYK, SPEF1, RNF135
